Paper: PMC7404968
Gene lists read by software from the paper's tables and supplementary files (Rummagene). Names were converted to human gene symbols, whatever the organism studied; row order is not kept.

Column: toxins-12-00429.nxml--Gene_Acronym
Caption: significantly affected by AFB1 treatment. A total of 13 GSTs were listed among DEGs (**Table 5**)  Gene expression (↑, upregulation; ↓, downregulation) of GST isoenzymes after AFB1 treatment. For each DEG (AFB1 vs PCB126), Ensembl gene ID, log2 fold change (logFC), and False Discovery Rate (FDR) are provided as reported in edgeR output. The Ensembl gene description and acronym are also providedMGST1GSTT4GSTM1GSTA2GSTZ1GSTT1GSTO1MGST3GSTP1MGST2
Genes (10): GSTP1, GSTZ1, GSTM1, GSTA2, MGST1, GSTO1, MGST3, GSTT4, MGST2, GSTT1
